Paper: PMC9204584
Gene lists read by software from the paper's tables and supplementary files (Rummagene). Names were converted to human gene symbols, whatever the organism studied; row order is not kept.

Column: fmolb-09-898567.nxml--Unnamed_0
Caption: between the RAB42 expression and various immune cells markers in HCC. As listed in **Table 4**  Correlation analysis between RAB42 expression and immune cell markers in HCCCD8+TCD8BTh1STAT4STAT1IFN-g(IFNG)TNF-a(TNF)Th2STAT5ACCR3TfhIL21CXCR5ICOSTh17IL17AIL-21RTregCCR8TGFb(TGFB1)IL2RAM1IRF5COX2(PTGS2)M2CD206 (MRC1)CD115 (CSF1R)NCD11b(ITGAM)CCR7FUT4NKXCL1KIR3DL1DCHLA-DQB1HLA-DRAHLA-DPA1BDCA-1(CD1C)BDCA-4(NRP1)CD11cBCD79ATAMCD68IL10
Genes (24): CCR3 CCR7 CCR8 CD68 CD79A CD8B CXCR5 DCX FUT4 HLA-DPA1 HLA-DQB1 HLA-DRA ICOS IL10 IL17A IL21 IL2RA IRF5 KIR3DL1 STAT1 STAT4 STAT5A STIM1 XCL1
